Paper: PMC9344216
Gene lists read by software from the paper's tables and supplementary files (Rummagene). Names were converted to human gene symbols, whatever the organism studied; row order is not kept.

Column: iovs-63-8-27_s002.xlsx-Sheet1-Family; iovs-63-8-27.nxml--F
Caption: variants were reanalyzed as per ACMG/AMP guidelines and reports were interpreted for genotype-phenotype correlation (**Supplementary Table S1**)  Supplement 2
Genes (7): ATP5PF, F2, F3, F5, F7, F8, F9

Column: iovs-63-8-27_s002.xlsx-Sheet1-Gene
Caption: variants were reanalyzed as per ACMG/AMP guidelines and reports were interpreted for genotype-phenotype correlation (**Supplementary Table S1**)  Supplement 2
Genes (5): BEST1, IMPG1, IMPG2, PRPF31, PRPH2
